Source: Rummagene, which extracts columns of genes from supplementary tables. Genes are given as human symbols even where the study used another organism, and not in the table's order.

Genes (6): TLR2 ITGB3 ITGA2B BCL2L1 PLEK BCL2
Column: 10020_2021_Article_404.nxml--Proteins
Caption: dynamics simulation were used to predict their binding possibility. Docking score > 5 kcal mol−**1**  Docking score of DMAG with the core proteinsITGA2BITGB3PLEKTLR2BCL2L1BCL2

Paper: PMC8626956
